Paper: PMC13668821
Source: Rummagene, which extracts columns of genes from supplementary tables. Genes are given as human symbols even where the study used another organism, and not in the table's order.

Column: Table1.xlsx-S2_Signatures-gene
Genes (84): CCL2, AMZ1, PLOD2, CXCL8, NID1, LOXL2, FAP, IL1RN, COL5A1, PDGFRB, TIMP1, NPTX2, COL12A1, CCL8, TGFBR2, HMGA2, GZMB, MMP14, REG1B, CCN2, TGFB1, LOXL1, HIF1A, ANKRD1, MMP2, PDGFRA, SERPINE1, P4HA2, CD8A, TGFB2, LUM, TGFBR1, RAB3B, LOXL4, MCAM, COL4A2, CXCL12, VEGFA, PRF1, RGS5, REG1A, PLOD1, CSPG4, SPP1, CXCL5, TWIST2, COL3A1, FN1, COL1A1, P4HA1, THBS2, COL11A1, CCN1, NOTCH3, HSPG2, P4HA3, MEGF10, THBS1, LOX, GNLY, COL1A2, NKG7, MMP3, LOXL3, AMOTL2, COL5A2, TGM2, CSF3, ANGPT2, CD8B, COL10A1, SHC3, SLC1A3, STC2, NRCAM, LAMA2, PDGFB, IL1B, DCN, PRRX1, PLOD3, COL4A1, CXCL1, LAMA4

Column: Table1.xlsx-S4_Parent_GOI-gene
Genes (9): THBS2, LUM, MMP3, COL10A1, COL4A1, SPP1, LAMA4, FN1, COL1A1

Column: Table1.xlsx-S5_CellChat_LR-ligand
Genes (12): COL6A3, COL6A1, DLL1, WNT5A, COL4A2, VEGFA, COL4A1, FN1, GRN, LAMB1, IL6, LAMA2

Column: Table1.xlsx-S7_GSE205506_gate-gate_gene
Genes (10): COL6A2, PDGFRA, COL6A3, DPT, C7, PDPN, FAP, PI16, CFD, COL6A1
